Source: Rummagene, which extracts columns of genes from supplementary tables. Genes are given as human symbols even where the study used another organism, and not in the table's order.

Genes (7): XBP1, SLC6A4, SEPTIN5, FN1, F2, SERPINC1, FCRL3
Column: fcell-08-00472.nxml--Gene
Caption: We did SMR test on the two GWAS datasets, respectively. **Table 3**  The number of SNPs of seven genes in data setSLC6A4FN1FCRL3SEPT5XBP1F2SERPINC1

Paper: PMC7314983
